Gene lists read by software from the paper's tables and supplementary files (Rummagene). Names were converted to human gene symbols, whatever the organism studied; row order is not kept.

Genes (165): ACAA1, ACHE, ACKR3, ACO1, ACTR10, AGT, AKTIP, AMBP, AMY2B, ANKRD9, APOA4, ARRDC3, ASL, ATL3, ATP1A1, ATP1B2, ATP5PF, B2M, BABAM1, BCO1, BIN3, BTG2, BYSL, CA13, CAMK2G, CAP2, CAPZA1, CASP6, CCDC93, CD2BP2, CDC6, CKAP2, CKM, CMTR1, CRBN, CRYL1, CSHL1, CWC25, CYP26C1, CYP2J2, DBR1, DDX24, DLG1, DNAJA3, EDN1, EFCAB14, EGR1, EIF2B3, ELAVL4, ELOVL7, ERGIC1, ERI1, ESF1, FBXL3, FBXW11, FKBP5, FOS, FOSB, FOXM1, FOXQ1, GADD45B, GK5, GLRB, GNE, GOLGA3, GRHL3, HBE1, HDAC4, HES1, HES5, HEXA, HS6ST2, HSP90AA1, HSPG2, KLF2, KTN1, LETM2, LGALS3BP, LHX1, LOX, LRIT1, LRPAP1, LSM12, MAB21L3, MAP3K5, MCRIP2, METAP1D, METRN, MGME1, MLF2, MNAT1, MSX2, MVP, NCKIPSD, NDRG1, NEIL3, NIPAL4, NPAT, NPEPL1, NSF, NUP205, ONECUT1, OPN1LW, PAK4, PARP1, PAX9, PC, PCDH11X, PCDHA8, PDCD2L, PDCL3, PDHA1, PIM2, PLA2G12B, PLA2G15, PLXDC2, POLR3B, POPDC3, PPARG, PPP1R37, PRC1, PRELID3B, PRPF6, PRPH, PSEN1, PTPN13, RAB3C, RNF130, RNF182, RNF34, RTRAF, RYR2, SCD, SEPTIN8, SERPINA10, SERPINH1, SLBP, SLC25A24, SLTM, SMYD5, SNX15, SOCS3, SOX10, SPPL2A, SPTLC1, STC2, STMN2, STRC, STX6, TAF9, TGM1, TMUB1, TNFRSF14, TTC7A, TUBA1A, TWF2, UBE2QL1, UGGT2, VIL1, VPS33A, VTN, XKR4, XPOT, ZNF503, ZNF729
Column: pone.0126928.s021.docx-0-Symbol
Caption: Genes affected in larvae returned to 1g on the axis of the centrifuge between day 5–6dpf (3g>axe) relative to those left at 3g for 6 days.The indicates the human homolog of the gene, its "Entrez" gene name, the log ratio of (3g>axe) larvae compared to larvae kept at 3g between 0 and 6dpf, the presence of duplicate probes on the microarray (D) and the type of protein it encodes. Genes are arranged according to their type and in alphabetical order.(DOCX)  Click here for additional data file

Genes (137): ABCA5, ACBD6, ACTA2, ADD3, AHCY, ALAS2, ALDH4A1, ALDH8A1, ANKRD33, ANTXR2, ANXA1, ANXA4, APOA4, AQP3, ARL5C, ARR3, ARRDC2, ATF3, ATG10, ATL2, B3GAT2, BACE1, BCO1, BLOC1S6, BOC, CA10, CAPG, CCDC124, CCDC85C, CCN1, CDH7, CEP63, CFB, CISH, CITED2, CLDN9, CLK4, CRHBP, CSDC2, CSNK1A1L, CTDSPL, CTSB, CYP2J2, CYP2R1, DDX18, DDX51, DUSP2, DUSP5, EIF5, ELOVL1, EMC1, ENDOU, ERGIC2, ERRFI1, FAM78B, FBLN7, FBXL3, FITM2, FKBP5, FOXD3, FOXP4, FUCA1, GADD45B, GBP1, GNAO1, GOT1, GPR137C, GRB2, GRK7, GSTZ1, GUSB, HBE1, HDAC2, HDAC4, HEY1, HRAS, HSD11B2, HSD17B12, IGHMBP2, IMPACT, IMPDH2, IP6K2, ITM2C, JAK1, KCND3, KCTD5, KDSR, KLF7, KPNA4, LPL, LRIT3, LRPPRC, MAPK4, MEIS1, MYC, NFKBIA, NR1D1, NT5C3A, NUP133, ONECUT1, PFKFB4, PHKG1, PIM2, POU3F3, PPARG, PRKAR1A, PTPN1, PURA, REEP5, RHCG, RIDA, SCN5A, SEC23B, SEH1L, SGK1, SHOX, SIN3B, SLC15A1, SLC25A26, SLC25A43, SLC5A6, SLC6A19, SLC9A3, SOX3, STK35, STRADA, SYT11, TANC2, TFAP2B, TOB1, UCHL5, USP14, USP37, VDAC3, VDR, VPS9D1, VSIR
Column: pone.0126928.s016.doc-0-Symbol
Caption: by hypergravity was 499, although the extent of induction or repression was surprisingly low (**S9 Table**)  Genes affected in larvae placed at 3g between 5 and 6dpf (1g>3g) relative to control.The indicates the human homolog of the gene, its "Entrez" gene name, the log ratio compared to larvae kept at 1g between 0 and 6dpf, the presence of duplicate probes on the microarray (D) and the type of protein it encodes. Genes are arranged according to their type and in alphabetical order.(DOC)  Click here for additional data file

Genes (62): MED18, MGST1, MIDN, MKLN1, MTMR10, MTR, MYL11, MYO9B, NAP1L1, NDC1, NDRG2, NDUFAF5, NHLH2, NSA2, OGT, OLIG3, ORC4, PCDH7, PCDHA8, PCNA, PDE6C, PHF10, PHYHIPL, PRPF39, PRPF4, PRPF40A, PSMD11, PTCD3, PVALB, PWP1, RAB10, RABGGTB, RFNG, RND3, RNF180, RNF7, RPL14, RPS19, RPS28, RSL24D1, RSPO1, RUFY2, SEMA3F, SERAC1, SETD3, SH3GL1, SLTM, SNF8, SOCS1, SPRY4, SPRYD3, TOLLIP, TPD52, TSKU, TXNIP, UBR7, WDR13, WDR6, YARS1, ZC3H11A, ZNF729, ZSWIM8
Column: pone.0126928.s016.doc-1-MBOAT2

Genes (168): ACAA1, ACE, ACKR3, ACOX1, ACTA1, ACTA2, ACTR6, ADRB2, ALAS2, ALDH4A1, AMY2B, ANKRD33, ANKRD9, ANLN, ANXA4, APOA4, ARR3, ARRDC2, ATF3, ATP1A1, BCKDK, BCO1, BOC, BTG2, C7, CACNA2D2, CAD, CALCRL, CCN1, CEL, CES1, CETP, CISH, CKAP2, CLK4, CNBP, CNMD, COL4A1, CPA2, CRY1, CRYGN, CTDSPL, CTRB2, CYP24A1, CYP27A1, CYP2J2, DBT, DDC, DNAJB11, DUSP1, DUSP2, DUSP5, ECRG4, EEF2, EFCAB14, EGR1, EGR2, ELOVL7, ENDOU, ERRFI1, ETNPPL, EXT2, FAIM, FCGBP, FKBP5, FNIP1, FOS, FOSB, FOXK1, FOXQ1, GADD45A, GADD45B, GJB3, GNE, GOT2, GRK7, GSR, GUSB, HABP2, HADH, HBE1, HES1, HGD, HSD11B2, HSD17B4, HSD3B7, HSP90AA1, HSP90B1, IARS1, IGFBP1, ILDR1, INSIG1, ITM2C, KIF23, KLF11, KRT17, KYAT3, LCTL, LGSN, LOX, LPL, LRIT1, MLEC, MOGAT1, MYC, MYH11, MYOG, NCOA4, NDRG2, NFKBIA, NID1, NPAS4, NRBP2, OPN1LW, PARN, PCDHA8, PDK2, PDLIM1, PFKFB4, PGM1, PIM2, POPDC3, PPP4C, PRELID3B, RHCG, RRM1, SERPINB6, SERPINH1, SGK1, SLC15A1, SLC25A43, SLC25A47, SLC37A4, SLC43A1, SLC6A18, SLC6A19, SLTM, SMPDL3B, SOCS1, SOCS3, SPPL2A, SRSF1, SSB, STC2, STK39, SYBU, TAT, TEC, TGM1, TMOD4, TMPRSS13, TMX3, TNFRSF21, TOB1, TREH, TSPAN1, TSPAN4, TTC7A, TUBA8, TUBB4B, TWF2, TXNIP, USP14, USP37, VIL1, VTN, WDR5, ZNF729
Column: pone.0126928.s024.docx-0-Symbol
Caption: of all the genes affected by any of the studied conditions is shown in **S17 Table**  Heat map representation of gene regulation in the different conditions.The gene symbol and name is given, as well as the log(fold-change) values in the different experiments. Induction values are underlined in red (>1) or orange (between 0.378 and 1), repression values are underlined in blue (-0.378/-1) or green (<-1).(DOCX)  Click here for additional data file

Genes (453): ABCF2, ABCG2, ACAA2, ACE, ACOX1, ACP2, ACTA2, ACTG1, ACTR2, ACVR1, AGXT, AHSG, AKAP17A, AKIRIN1, AKR1A1, ALDH2, ALG8, AMD1, AMY2A, AMY2B, ANKS4B, ANLN, ANXA6, API5, APOA4, ARHGDIB, ARHGEF28, ARHGEF39, ARR3, ASL, ATF3, ATP1A1, ATP1B2, ATP2B4, ATP5MC3, ATP6V1B2, AURKA, AURKB, B4GALT1, BCKDK, BCL2L1, BCO1, BIN1, BOD1, BTBD6, BTG2, C10orf88, C1QBP, CA10, CACNA2D2, CACNG6, CALU, CAMK2N2, CAPRIN1, CASQ1, CAV3, CCDC25, CCN1, CCNA2, CCNB1, CCNB2, CCNE2, CCNF, CD2AP, CD82, CDA, CDC20, CDC5L, CDC6, CDK2, CDK7, CEBPD, CEL, CETP, CFB, CFP, CGRRF1, CHAC2, CHCHD4, CHIA, CHODL, CHPF, CIP2A, CKAP2, CKB, CLK4, CMPK1, CMTM3, CNMD, CNN3, COL4A1, COL9A3, COPS8, CPA1, CPB1, CPT2, CRIP2, CRY1, CRYGN, CTNNBIP1, CTRB2, CTSS, CXCR4, CYB5A, CYP24A1, CYP27A1, CYP2J2, DBT, DCAF13, DCHS1, DCN, DCUN1D1, DDB2, DDC, DDX4, DHRS1, DLST, DLX1, DNAJB11, DPP7, DRD3, DSG2, DSP, DUSP1, DUSP2, EBAG9, ECD, ECI1, ECRG4, EDN1, EEF2, EEPD1, EGR1, EGR2, EGR3, EIF2B3, EIF3C, EIF4A1, ELAC2, ELOVL4, ELOVL7, ELP6, EME1, ENDOU, ERRFI1, ETNPPL, EXOC7, EXOSC2, EXT2, F3, FAAH2, FAIM, FARSA, FBL, FBXO5, FCGBP, FEN1, FGL2, FKBP1B, FNIP1, FOS, FOSB, FOXQ1, G2E3, G3BP1, GABRG2, GADD45B, GAS6, GDI2, GINS4, GOLGA7, GPI, GPX7, GTF2H4, GTPBP4, GYG1, H2BC21, HADH, HAUS4, HEMK2, HGD, HIBADH, HLCS, HLTF, HMBS, HMGCL, HMGCS1, HMGN3, HMMR, HNRNPU, HPRT1, HSD17B4, HSDL2, HSF2, HSP90AA1, HSP90B1, IARS1, IDH3A, IFNAR1, IGFBP1, ILK, IMP4, IMPA1, IMPDH1, INAVA, ING3, INKA1, INPP5D, INSIG1, IRS2, KCTD12, KDM8, KIF23, KLF11, KNTC1, KRT18, L3MBTL2, LENG9, LGSN, LIMCH1, LMO7, LOX, LRIT1, LRIT3, LRRC39, LSM1, LXN, MANF, MAPRE1, MASP1, MATN1, MCM10, MCM2, MED27, MED28, MFAP2, MKNK2, MOB3A, MOGAT1, MON1A, MOSPD2, MPC2, MSH2, MTFR2, MTRFR, MYBL2, MYBPH, MYCL, MYDGF, MYL6, MYL7, MYO3A, MYOG, NCAPG, NCAPG2, NDC1, NDC80, NDOR1, NDRG4, NDUFA10, NELFA, NFIL3, NFKBIA, NID1, NKAIN1, NKX2-2, NMI, NOG, NOS1, NPAS4, NPTN, NRAS, NUDT18, NUF2, NXN, OPN1LW, ORC6, OVOL1, PAH, PC, PDHX, PDLIM1, PDZK1, PEDS1, PER3, PFKFB4, PGM1, PGP, PGPEP1, PHF23, PIGQ, PLA2G12B, PLK1, PM20D1, POGLUT3, POLR2H, POSTN, PPARG, PPP1R3B, PPP2R2D, PPP4C, PRC1, PRDM11, PRELID3B, PRIM1, PRMT6, PRPF31, PRPH, PRRC1, PSMC6, PSMD11, PSME3, PTGES2, PTPA, PXMP2, PYGM, RAB1A, RAC1, RAE1, RALA, RCC1, RDH13, RGS1, RHOQ, RMI2, RNASET2, RNF8, RNFT1, RNLS, RPL31, RPRM, RPUSD2, RRM1, RTCA, RXRG, SAE1, SAMM50, SCCPDH, SDAD1, SEC14L2, SELENON, SEPHS1, SERHL2, SERPINB6, SGPL1, SH3BGRL, SIAE, SIK2, SLC13A2, SLC14A2, SLC15A1, SLC16A3, SLC1A3, SLC22A2, SLC22A5, SLC25A19, SLC25A47, SLC35D1, SLC37A4, SLC60A2, SLC6A19, SLK, SMARCAD1, SMPDL3B, SNRPA, SNRPB2, SNX12, SNX16, SOCS3, SOX14, SPCS2, SPDL1, SQSTM1, SRSF1, SRSF9, SSB, ST7, STARD10, STK39, STMN2, SULT1A1, SUMO3, SYBU, TACC3, TAF7, TAPBP, TAT, TCTA, TDG, TDO2, TEC, TENT4B, TFRC, TGFBI, TGM1, THOC6, THOP1, THYN1, TIAM1, TIMM13, TKFC, TMED3, TMED9, TMEM254, TMIGD1, TMPRSS13, TNFRSF19, TNFSF10, TNKS, TNR, TP53BP2, TRAM1, TRIP13, TRMT13, TRMT61A, TSPAN4, TSPAN6, TTC5, TUBA1C, TUBA8, TUBB4B, TXNDC12, TYRP1, UBLCP1, UCHL1, UFL1, UGCG, UGGT2, USO1, USP13, USP28, USP48, UTP11, VMP1, VPS33A, VRK1, VSIR, VWA5A, WASHC5, WDR5, WRNIP1, XPOT, YAE1, YWHAB, YWHAQ, ZBTB11, ZBTB49, ZFYVE27, ZMYND19, ZNF410, ZNF729, ZNF800, ZNG1A
Column: pone.0126928.s020.docx-0-Symbol
Caption: analysis, larvae exposed to 3g for the entire 6 days were chosen as control (**S13**)  Genes affected in larvae left at 1g relative to those left at 3g for 6 days.The indicates the human homolog of the gene, its "Entrez" gene name, the log ratio of (1g) larvae compared to larvae kept at 3g between 0 and 6dpf, the presence of duplicate probes on the microarray (D) and the type of protein it encodes. Genes are arranged according to their type and in alphabetical order.(DOCX)  Click here for additional data file

Genes (226): AATF, ABHD18, ABI1, ACKR3, ACP7, ADAP2, AK3, ALKBH5, ANLN, ARGLU1, ARHGEF11, ARHGEF19, ARL8B, ARPC5, ARRB2, ASPN, ASRGL1, AVPR1A, AXIN1, BET1L, C7, CA8, CAB39, CABLES2, CACNB1, CAD, CALCRL, CALR, CARS1, CAVIN1, CBY1, CCDC62, CD151, CDC34, CDC50B, CDIN1, CDIPT, CES1, CHD4, CHRM2, CHRNA6, CLCN1, CNPY3, COASY, COMMD1, CPA2, CPLX2, CRACR2A, CS, CWC22, CYP21A2, CYP2J2, DAPK3, DCLK2, DCPS, DCTN1, DENND5A, DIPK2A, DMBX1, DNAJB11, DNASE1L3, ECRG4, EEF2, EFEMP1, EFNA1, EGR1, ELAPOR2, EPC1, EPHB2, ESR2, FAIM, FAM177A1, FAM3C, FBLN1, FGF4, FOXB2, FOXRED1, GALNT2, GATA4, GDF9, GFRA1, GJA9, GLB1, GLB1L, GNAL, GPAM, GPC3, GPR132, GRAMD1B, GRAMD1C, GRK4, GSR, GUCA1A, GUSB, H2AC21, HARS1, HAUS6, HDC, HLA-A, HLA-B, HOXA5, HSD3B7, IDE, IGF1, ILDR1, ILKAP, INHBB, INSM2, IRX6, ISM2, ITGA4, ITGA9, JARID2, KCNK18, KIF23, KLHDC8A, KLHL40, KRT17, L3HYPDH, LCTL, LDB2, LGI1, LHCGR, LIPH, LRCH4, LY75, MARVELD1, MB, MCPH1, MFAP3L, MLEC, MOCOS, MRPL41, MSI2, MTSS1, MTX1, MXI1, MYO1G, NAGK, NDRG2, NKX3-2, NME2, NRBP2, NXF1, OR8G5, OSBPL2, P2RX7, PALM2AKAP2, PANX1, PARP14, PDIA4, PDLIM1, PDZD8, PHLDA2, PLA2G12A, PPIL2, PPP1R14C, PRMT1, PSMD5, PTGES, PTH1R, PTX3, RAD21, RALGDS, RBM18, RHBDL2, RHOF, RIT1, RPAP1, RPH3A, RPL23, RPL27A, RPS6KA2, RPS9, RPUSD1, RXRA, SAG, SASH1, SCARB2, SERPINE1, SGCG, SGK1, SHISA2, SLC12A3, SLC18A3, SLC25A51, SLC43A1, SLC43A3, SLC6A18, SLC7A10, SLC9A6, SMC4, SMURF2, SPPL2A, SPTLC3, SRSF1, SSB, ST6GAL2, ST8SIA2, SYNJ1, TAF1, TANGO2, TBC1D1, TFPI, TGFBRAP1, THOC2, TMEM181, TMEM87B, TMX3, TNFRSF1A, TNFRSF21, TOX2, TPD52L1, TSPEAR, TTC14, TXNRD3, UNC93B1, USP24, USP32, VPS37B, VSNL1, WDR5, XAF1, ZC3H6, ZNF346, ZNF729
Column: pone.0126928.s013.docx-0-Symbol
Caption: PTH treatment between 5dpf and 6dpf resulted in less modulation of gene expression (**S6 Table**)  Genes affected in larvae treated with PTH between 5–6dpf relative to control.The table indicates the human homolog of the gene, its "Entrez" gene name, the log ratio of PTH-treated larvae compared to control, the presence of duplicate probes on the microarray (D) and the type of protein it encodes. Genes are arranged according to their type and in alphabetical order.(DOCX)  Click here for additional data file

Paper: PMC4465622
